Paper: PMC6086673
Gene lists read by software from the paper's tables and supplementary files (Rummagene). Names were converted to human gene symbols, whatever the organism studied; row order is not kept.

Column: asm-4-251.nxml--Gene
Caption: Table 1 shows the distribution of patients by biomarkers and **Table 2**  Molecular biology of tumor cellsKRASNRASbBRAFPIK3CAEGFRPTENMLH1MSH2
Genes (8): BRAF, EGFR, KRAS, MLH1, MSH2, NRAS, PIK3CA, PTEN
